Paper: PMC12811135
Source: Rummagene, which extracts columns of genes from supplementary tables. Genes are given as human symbols even where the study used another organism, and not in the table's order.

Column: 41390_2025_4160_MOESM3_ESM.pdf-1-DMD
Genes (7): CHKB COL6A1 COL6A2 COL6A3 DMD LAMA2 LMNA
